Paper: PMC7719698
Gene lists read by software from the paper's tables and supplementary files (Rummagene). Names were converted to human gene symbols, whatever the organism studied; row order is not kept.

Column: Table_1.xlsx-Sheet1-Supplementary_Table_1_List_of_primers_used_in_this_study
Caption: segment in the mid-jejunum (containing a DPP) surgically prepared. MAP strain gc86 (1010 CFU; **Supplementary Figure 1**)  Click here for additional data file
Genes (17): IL15, TNF, IL18, IL1B, YWHAZ, IL10, IL12B, IFNG, IL17A, IL17F, FOXP3, IL12A, IL27, IL22, IL21, IL1A, IL4
